Paper: PMC11118323
Gene lists read by software from the paper's tables and supplementary files (Rummagene). Names were converted to human gene symbols, whatever the organism studied; row order is not kept.

Column: media-1.pdf-0-Unnamed_0
Genes (8): MYH1, MYH10, MYH2, MYH3, MYH4, MYH7, MYH8, MYH9
